Paper: PMC8469717
Source: Rummagene, which extracts columns of genes from supplementary tables. Genes are given as human symbols even where the study used another organism, and not in the table's order.

Column: cells-10-02370.nxml--Dye_Antibody
Caption: USA. The antibodies and the clones used in flow cytometry experiments are detailed in **Table 1**  Reagents used for flow cytometryFixable/Viability dyeFc BlockCD45CD3CD4CD25CD28CD62LCD69CD11bCD14CD36F4/80LY6CFOXP3
Genes (8): CD4, CD36, PTPRC, CD14, CD69, SELL, FOXP3, CD28
